Paper: PMC10621195 (part 2 of 2)
Gene lists read by software from the paper's tables and supplementary files (Rummagene). Names were converted to human gene symbols, whatever the organism studied; row order is not kept.

Column: 12864_2023_9703_MOESM11_ESM.xlsx-Genes_list-Sheep__protein_percentage
Caption: of 12 genes were upregulated and those of 30 genes were downregulated (Supplementary Table **6**)  Additional file 11: Supplementary Table 6. Animal QTL database milk traits related to genes
Genes (308): ABCG2, ACACB, ACO2, ACSBG2, ADAM15, ADAMTS12, ADAMTS17, ADARB2, ADGRB1, AGO2, ANGPT1, ANKRD17, APBA1, APBB2, APH1B, APOA4, ARHGAP39, ARHGEF2, ARID5B, ART3, ATF3, ATP1B2, AZIN1, BAALC, BAIAP2, BCAT1, BCL2L12, BCO2, BICRAL, BMAL1, BRINP3, BYSL, C4A, C6, C7, CACHD1, CACNG2, CCDC91, CCL2, CCL28, CCND3, CD101, CD160, CDH4, CDH6, CDKN1A, CDS2, CENPC, CENPQ, CHN2, CLIC5, CNTN5, COA1, COL22A1, CPQ, CPSF1, CSAD, CSN1S1, CSN2, CSN3, CTCFL, CXCL10, CXCL8, CYP27A1, DAB2, DAPK2, DCK, DCST2, DDIT3, DENND3, DENND4B, DGAT1, DGKG, DIDO1, DNAJC5, DOCK5, DPY19L4, DPYS, EEF1D, EFNA1, EGFLAM, EMB, EPHA5, EPPK1, EPS8, ERBB2, ETS2, FABP4, FADS2, FAM135B, FAM13A, FASN, FBLN5, FBXO43, FCER1G, FCSK, FHIT, FNDC3B, FUT1, FYB1, GABARAPL1, GBA1, GDNF, GH1, GHR, GML, GNAS, GON4L, GOSR2, GPR20, GRAMD4, GRHL2, GUCA1A, HCN1, HERC6, HFM1, HIF1A, HPSE2, HSPA8, IDH1, IFIH1, IGF1, IGF1R, IGF2, IGFBP2, IGFBP7, IL1RAPL2, IL7, INTS8, IQANK1, IRF9, ITGA1, ITGB1BP1, KCNK9, KHDRBS3, KSR2, LAMA5, LAP3, LAPTM4B, LARP4B, LEP, LGMN, LIPA, LPIN1, LPL, LRP12, LTF, LY6D, LY6E, MACROD2, MAF1, MAGEA11, MAP4K4, MAPK15, MATN2, MDGA1, MED28, MEIS1, MFGE8, MGP, MGST1, MOCS1, MROH1, MRPL32, MRPS28, MRPS30, MS4A8, MTG2, MTMR12, MTMR3, MTRR, MYH10, MYT1, NALCN, NBAS, NCALD, NCF4, NDUFS4, NIPBL, NLK, NNT, NOTCH2, NPC1, NR4A1, NRCAM, NT5DC3, NUCB2, OLR1, OSBPL2, OSMR, OXCT1, PAEP, PARD3, PARM1, PARP12, PARP8, PDE1B, PDGFRB, PELO, PICALM, PKD2, PLCXD3, PLEC, POP1, POU1F1, PPARGC1A, PPP1R14C, PPP1R16A, PPP2R2B, PRLR, PRNP, PRPF6, PTK2, PTPRO, RAC2, RAI14, RASGRF1, RBBP8NL, REG4, RETREG1, RETSAT, RGS22, RHPN1, RICTOR, RIMS2, RNF115, RNF19A, ROR1, RPAP3, RPL23A, RRM2B, RUFY3, RUNX2, SCARB1, SCD, SCRIB, SCRN1, SDAD1, SDC2, SEMA5A, SESN2, SHLD1, SHROOM3, SIRPB1, SLC17A9, SLC1A3, SLC38A3, SLC45A4, SLC4A4, SLC8A1, SLCO1A2, SLIT2, SNX13, SOWAHB, SPAG1, SPEF2, SPOCK1, SPP1, SRC, STAT1, STAT5A, STK3, STK35, SUPT3H, SYBU, SYCP1, SYN3, SYT11, SYT3, TAF4, TAFA4, TBC1D1, TBC1D22A, TCF7L2, TDRKH, TGM2, TLR4, TMEM63B, TPCN1, TPD52L2, TRAPPC9, TRERF1, TRHR, TSC1, TSNARE1, TSPAN32, TTC33, UBR5, UGDH, UGT1A6, UGT2A1, UGT2B10, USP3, VANGL1, VPS13B, VPS28, WDR37, WDR70, WDR74, ZBTB46, ZC3H3, ZFPM2, ZFTRAF1, ZKSCAN8, ZMYND11, ZNF16, ZNF215, ZNF696

Column: 12864_2023_9703_MOESM11_ESM.xlsx-Genes_list-Goat_milk_protein_yield
Caption: of 12 genes were upregulated and those of 30 genes were downregulated (Supplementary Table **6**)  Additional file 11: Supplementary Table 6. Animal QTL database milk traits related to genes
Genes (313): AAAS, ABCC9, ABCG2, ACACB, ACO2, ADAM12, ADGRB1, ADGRL2, ADGRL3, AFF2, AGBL4, AGO2, ANK1, ANKRD17, ANKRD44, ANKRD54, ANO6, APBB2, APP, ARF3, ARHGAP39, ARHGEF28, ARID5B, ATF3, ATF6B, ATF7, ATP5MC2, ATP6V0A4, AURKB, AVP, B4GALNT3, BCAR3, BCAT1, BEST3, BICRAL, BMAL1, BOP1, CA8, CACNA2D3, CACUL1, CARMIL1, CAST, CBX6, CCDC18, CCDC91, CCL2, CCNB1, CCND3, CD14, CD27, CD4, CDH4, CDKAL1, CDKN1A, CENPE, CLCA2, CNNM2, CNTN1, CNTN5, COL22A1, COL24A1, CPNE5, CRACR2A, CSAD, CSN1S1, CSN2, CSN3, CSNK1A1, CTBP2, CXCL8, CXCR1, CYP21A2, CYP27A1, CYP7B1, DCK, DDIT3, DGAT1, DIS3L2, DNAJC12, DOCK5, DPP10, DPYD, DZIP3, EEF1D, EMX2, ENO4, EPPK1, ERBB2, ERC1, ERC2, ETV1, EXOC4, FABP4, FADS2, FAM135B, FANK1, FASN, FBLN5, FHIT, FNDC3B, FOXA3, FRS2, FST, GABARAPL1, GABBR1, GABBR2, GALNT8, GC, GCNT3, GFRA2, GH1, GHR, GML, GNAS, GPR20, GRB10, GRIN3A, GRK5, GSTA3, GYS2, HCN1, HERC6, HMGA2, HOXC8, HPSE2, HSD17B7, HSPA12A, HSPA8, IDH1, IFIH1, IGF1, IGF1R, IGF2, IL12RB2, IL1RAPL2, IQANK1, IQSEC3, IRF9, ITGA1, ITGB1BP1, KCNA6, KCNIP4, KCNK9, KHDRBS3, KSR2, LALBA, LAP3, LARP4B, LEP, LPIN1, LRRC8D, LTF, LY6E, MACROD2, MAF1, MAPK15, MED28, MEGF6, MICALL1, MOCS1, MOXD1, MROH1, MRPS27, MRPS28, MSH5, MSTN, MTF2, MTMR3, MYBPC1, NALCN, NARS2, NBAS, NCKAP1L, NCKAP5, NCR3, NDRG4, NDUFA9, NELL2, NFKBIL1, NGFR, NINJ2, NLK, NLRP9, NOD2, NOTCH4, NPC1, NPFFR2, NR4A1, NRXN3, NT5DC3, NT5E, NTM, NUCB2, OR12D2, PAEP, PAK5, PALLD, PALMD, PARM1, PARP12, PCDHA13, PCED1B, PDE1B, PDE7B, PDE9A, PDGFRB, PIGN, PITRM1, PKHD1, PLA2G6, PLCB1, PLCE1, PLEC, PLPPR5, PLXNC1, PMM2, POLD1, POU6F2, PPARGC1A, PPM1H, PPP1R16A, PPP2R2B, PREX1, PRKDC, PRLR, PRMT8, PRNP, PROP1, PSMD1, PTK2, PTPRR, PTPRU, PUS7L, RAB3IP, RASSF9, RETREG1, RETSAT, RGS22, RHPN1, ROBO1, RPL23A, RUFY3, RUNX2, SAA2, SCD, SCRIB, SCRN1, SEL1L, SERPINA1, SERPINA5, SESN2, SLC22A7, SLC24A4, SLC25A21, SLC2A13, SLC36A2, SLC38A1, SLC45A4, SLC4A4, SLC6A13, SLC8A1, SLC9A9, SLCO1A2, SLIT3, SMYD3, SOWAHB, SP140L, SPATS2, SPIDR, SPOCK1, SPSB1, SRC, STAT1, STAT5A, STAT5B, STIM1, STK3, SUPT3H, SYN3, SYT3, TBCD, TCF19, TCF7L2, TGM2, THRSP, TMCC3, TMPRSS11F, TNFSF10, TNIK, TNS3, TPH1, TRAPPC9, TRIM31, TRIM56, TSNARE1, TSPAN11, TULP3, UBE3A, UBR5, UGT2A1, UMPS, USP24, VPS28, VPS35, WDR62, ZC3H3, ZFAND3, ZFP57, ZFTRAF1, ZKSCAN4, ZKSCAN8, ZNF16, ZNF696

Column: 12864_2023_9703_MOESM8_ESM.xlsx-Supplemental_Table_S3_WDLvsWGH-Unnamed_12; 12864_2023_9703_MOESM8_ESM.xlsx-Down-regulated_genes_x0009__x0009__x0009__x0009__x0009__x0009__x0009__x0009__x0009__x0009__x0009-Unnamed_12
Caption: and row data were converted into Z-scores. As shown in the clustering heatmaps (Fig. **3**)  Additional file 8: Supplementary Table 3. Differentially expressed genes (WDL vs WGH)
Genes (297): AAK1, ABCA1, ABCA13, ABCB1, ABCC5, ABCC9, ABLIM1, ACP2, ADCY4, ADD2, ADGRB1, ADGRL1, AFDN, AGO1, AIRE, AKAP13, ALOX15, ALPK2, ANK1, ANKFY1, ANKRD11, ANOS1, AQP1, ARHGAP21, ATRNL1, ATXN1, ATXN7, AVEN, BACE2, BACH1, BAZ2A, BCL2L15, BCL6, C1QTNF6, C1RL, CA12, CACUL1, CAMSAP2, CAPN3, CBL, CCR6, CCR7, CD177, CD59, CDH23, CDS1, CELF2, CEP170, CEP85L, CHIT1, CHST3, CORO2A, CR2, CREM, CRIM1, CRLF1, CTSL, DAB2, DAP, DCP2, DHTKD1, DIAPH2, DIRAS2, DLEC1, DMD, DMRTC2, DMTN, DNAJC16, DSE, E2F2, EDEM1, EIF2AK2, ENPP4, EPB42, EPSTI1, ERAP2, ERC1, EREG, ERN1, FADS3, FGD5, FHDC1, FLNB, FOXK1, FOXO3, FYB1, GABBR1, GABRB3, GCA, GCLM, GFRA3, GIPC2, GK5, GLYATL3, GNA12, GSDMA, GULP1, GYG2, GYPC, HAVCR2, HBM, HECW1, HEMGN, HERC5, HIP1, HIPK1, HIPK2, HIPK3, HMCN1, HMGXB4, HP, HSPA12A, HSPA4L, HYCC1, ICAM2, ICOSLG, ID3, IFI44, IFI44L, IFIH1, IFIT5, IGF2, IGSF1, IKZF2, IL18, IL6R, IL6ST, IL7R, IQSEC1, IRF7, ISG15, ITGA6, ITM2A, KANK2, KANK4, KCNG2, KDM7A, KEL, KHDRBS3, KIAA0513, KIAA0930, KIF19, KIF1B, KIF21B, KIF27, KIF7, KLF15, KLF8, KMT2D, LCT, LEF1, LGALS8, LGALS9, LNPEP, LRIG2, LRP1B, LRP6, LRRK2, LTF, LYPD4, LZIC, LZTS2, MAOB, MAP3K1, MAP3K2, MCEMP1, MCF2L, MCOLN3, MED12, MEGF9, MIER1, MLEC, MMP8, MMS22L, MPDZ, MPP2, MPP7, MPRIP, MPV17L, MRAS, MTNR1A, MX1, MX2, MXD1, MYBL1, MYH11, MYO5A, NAIP, NBEA, NCKAP5, NEK4, NEO1, NF1, NFAT5, NIN, NLRP12, NME4, NR2C2, NR3C1, NRP1, NRP2, OAS1, OSBP2, OTOG, PAG1, PAIP2B, PARD3, PARP4, PCDH18, PCNT, PCTP, PDPK1, PDZD8, PFN2, PGLYRP1, PHOSPHO1, PIGR, PJA2, PLIN5, PNMA1, PNMA5, PPP1R15B, PROK2, PTGER3, PXYLP1, RAB3IL1, RAI14, RASA2, RASGEF1A, RBM15, RBM47, RBPJ, RC3H1, RCAN3, REEP1, RERE, RFLNB, RGS17, RGS20, RIGI, RNF11, RNF24, ROR2, RUNDC3A, RUNDC3B, S100A16, SEMA4F, SERPINA1, SERPIND1, SHE, SKIL, SLC12A7, SLC26A8, SLC4A7, SLC8A1, SMAD6, SNRK, SNX18, SNX27, SPATA31A3, SPHK1, SPOPL, SSH2, STK17B, SV2B, SYNJ1, TANC1, TBATA, TET3, TGM2, THRA, TLR2, TMEM44, TMEM59L, TMTC1, TNFSF10, TNK1, TNRC6B, TNS1, TOR1AIP2, TP53I11, TRIM2, TRIM25, TRIM56, TUBGCP6, TVP23A, TXNRD3, USF3, USP32, VCPIP1, VPREB3, WASF2, ZC3HAV1, ZCCHC24, ZHX2, ZNFX1, ZYG11B

Column: 12864_2023_9703_MOESM8_ESM.xlsx-Up-regulated_genes-Unnamed_12
Caption: and row data were converted into Z-scores. As shown in the clustering heatmaps (Fig. **3**)  Additional file 8: Supplementary Table 3. Differentially expressed genes (WDL vs WGH)
Genes (155): ABLIM2, ADAMDEC1, AFAP1, ANKRD66, ARL4A, ARL5C, ASB13, B3GAT3, BHLHE40, CACNA2D4, CAMK2N1, CBX4, CCDC170, CD244, CD300LD, CD8A, CDA, CDC26, CDC34, CDC42EP1, CENPQ, CEP57, CERCAM, CERS4, CHST1, CILP2, CISD3, CLDND1, CMTM3, CMTM7, COMMD9, CPOX, CTSW, CXCR6, CYTH2, DDT, DLG5, DLGAP3, DPY19L1, DTNA, DUOXA2, DUSP5, ECI2, EGFL7, EHD2, EIF2B2, EMP3, EOMES, EPS8, ERCC6L2, EVA1C, FBXO4, GAPDH, GCSAM, GOLPH3L, GPR132, GPR45, HAO2, HELQ, HIC1, HILPDA, HMCES, HMGN1, IDE, IGFLR1, INTS1, IRF3, ITGAE, ITM2C, KCNMA1, KIRREL3, KLRB1, KLRG1, KYAT3, LAG3, LGR4, LPCAT3, LYSMD2, MAN2B1, MAP2, MLF2, MMP11, MMP16, MRPL14, MRPS17, MT-ND2, NAP1L5, NCKAP1, NDUFA13, NR4A1, OLIG3, PIGT, PPP1R14B, PPP1R1B, PRR13, PSMD14, PUS3, RAB26, RAB33A, RAPGEFL1, RCBTB2, RELN, RFK, RITA1, RNASEH2A, RNF17, RNPEP, RPS6KA5, S100A10, SBSN, SC5D, SCAMP5, SCCPDH, SCIMP, SEMA3C, SFXN4, SH2D1A, SH3BGRL2, SHROOM2, SLC22A3, SLC25A1, SLC27A5, SLC33A2, SLC9C1, SLCO3A1, SOX5, SPP1, STAC, STOX1, SYT17, SYTL1, TBX21, TDO2, TG, THNSL2, TK2, TMCC3, TMEM119, TMEM160, TMEM163, TMEM17, TMEM222, TMEM237, TP73, TRPM4, TXNDC12, TYRO3, VAMP3, VSIG4, VSTM5, WDR25, WNT4, XCL1, ZBTB32, ZFP64

Column: 12864_2023_9703_MOESM16_ESM.xlsx-1-Unnamed_8
Caption: between the pregnancy and colostrum groups were subjected to enrichment analysis (Table Supplementary Table **11**)  Additional file 16: Supplementary Table 11. Functional enrichment analysis (RSQ vs CRQ)
Genes (16): ASPHD2, CAPN5, CDHR1, CDKN1C, CFD, CPXM2, CREG1, FUCA1, GLTPD2, LTB, MRPL20, MTHFR, NR1D1, OLIG2, PELI3, TXNRD2

Column: 12864_2023_9703_MOESM15_ESM.xlsx-GOenrich-Unnamed_8
Caption: DEGs in high- and low-yielding camels is shown in Supplementary Table 8. The top **10**  Additional file 15: Supplementary Table 10. Functional enrichment analysis of 65 candidate genes (WDL vs WGH)
Genes (21): AAK1, ABCC9, ADAMDEC1, ARL4A, CACUL1, EGFL7, GCSAM, GLYATL3, HERC5, IGF2, KHDRBS3, KIF19, MAOB, NR4A1, OAS1, PGLYRP1, SFXN4, SHROOM2, SPP1, TDO2, TNFSF10

Column: 12864_2023_9703_MOESM14_ESM.xlsx-Sheet1-Unnamed_1
Caption: methods, and 65 candidate genes associated with milk production traits were identified (Supplementary Table **9**)  Additional file 14: Supplementary Table 9. WDLvsWGH 65 candidate genes
Genes (53): AAK1, ABCA1, ABCC9, ADAMDEC1, ANK1, ARL4A, CACUL1, CENPQ, CERCAM, DAB2, EGFL7, EHD2, EPS8, ERC1, ERCC6L2, FYB1, GABBR1, GCSAM, GLYATL3, GPR45, HERC5, HSPA12A, IFIH1, IGF2, KHDRBS3, KIF19, KMT2D, LRP6, LTF, MAOB, MPP7, NCKAP5, NR4A1, OAS1, PARD3, PGLYRP1, RAI14, RBM47, SBSN, SERPINA1, SFXN4, SHROOM2, SLC8A1, SOX5, SPP1, TDO2, TG, TGM2, TMCC3, TMEM119, TMTC1, TNFSF10, TRIM56

Column: 12864_2023_9703_MOESM9_ESM.xlsx-Supplemental_Table_S4_RSQvsCRQ-Unnamed_12
Caption: component analysis (PCA) confirmed that intra-group camel samples exhibited a certain correlation (Supplementary Fig. **4**)  Additional file 9: Supplementary Table 4. Differentially expressed genes (RSQ vs CRQ)
Genes (195): ABCA8, ABHD8, ADAMTS13, ADGRB1, ADRA2C, AFDN, AGR3, AKAP12, AMPH, ANKLE1, ANKUB1, APOB, ARHGAP29, ARL15, ARMC12, ASPHD2, ASPRV1, ATP11B, ATP8A1, BAG2, BSPRY, C4BPB, CA2, CACNA2D1, CALD1, CAPN5, CAVIN1, CCDC62, CCDC83, CD300LD, CD55, CD96, CDC42BPA, CDHR1, CDKN1C, CEBPE, CENPU, CFAP36, CFAP43, CFD, CLEC1A, CLSTN3, COLQ, CPT1B, CPXM2, CREG1, CSDC2, CSPG4, CXCL14, DAPK1, DAPK2, DBF4, DDIAS, DGKH, DLEC1, DNAH1, DOCK9, DSCAML1, EHD2, EMP1, ENPP6, EPB42, EPGN, ESAM, FBLN1, FUCA1, GAL, GGT1, GGT5, GLTPD2, GNAZ, GNG11, GRB10, GRIP1, GRIP2, GUCY1A1, HECW2, HOOK1, HSPA12A, ICA1L, IFITM5, IGFBP6, IL1RAP, IL24, IL9R, INHBB, ITGB5, ITGB8, KIRREL3, KITLG, KLRD1, KLRF1, KNSTRN, LBP, LGALS4, LIPG, LRFN1, LTB, LTBP3, LTF, MAFF, MAMDC4, MFGE8, MMRN1, MRPL20, MTHFR, MYLK, NAV2, NEDD4, NEXN, NIPAL4, NLRP9, NOXA1, NPTX1, NR1D1, NR4A1, NR6A1, NRP1, NT5C3A, OLIG1, OLIG2, OSBP2, OTOG, P2RY12, PAPSS2, PAQR5, PARM1, PARP2, PCDH1, PDE8B, PDK4, PDZK1IP1, PELI3, PGLYRP1, PHACTR3, PIGR, PITRM1, PLCB4, PLK4, PLVAP, PNMA5, PROS1, PRR11, PTPN4, PTPRF, RAB38, RHOV, RPP25, RRAD, S100A5, S100B, SACK1C, SAMD3, SCN3B, SCN4A, SCN4B, SELENBP1, SEMA6A, SERPINE1, SERPINI2, SH3BP4, SLC18A2, SLC25A19, SLC6A3, SLCO4C1, SMIM1, SMPDL3A, SMPDL3B, SOX12, SOX13, SPATS2L, SPMAP2, SRC, STOM, SWAP70, SYN1, TBXA2R, TDRP, THBS4, THSD7A, TIGIT, TIMD4, TIMP1, TIMP3, TLX2, TMEM117, TNFAIP6, TRAIP, TRIM47, TXNRD2, WSCD1, XG, XKRX, ZFHX2, ZNF683

Column: 12864_2023_9703_MOESM9_ESM.xlsx-Up-regulated_genes_x0009__x0009__x0009__x0009__x0009__x0009__x0009__x0009__x0009__x0009__x0009__x0009-Unnamed_12
Genes (68): ABHD8, ADAMTS13, ADGRB1, ADRA2C, AFDN, ASPHD2, ASPRV1, BAG2, BSPRY, CAPN5, CAVIN1, CD300LD, CDHR1, CDKN1C, CEBPE, CFD, CLEC1A, COLQ, CPXM2, CREG1, DAPK1, DAPK2, EPGN, FUCA1, GLTPD2, IFITM5, IGFBP6, IL24, IL9R, LBP, LRFN1, LTB, LTBP3, MAFF, MFGE8, MRPL20, MTHFR, NLRP9, NOXA1, NPTX1, NR1D1, NR4A1, OLIG1, OLIG2, OSBP2, P2RY12, PDZK1IP1, PELI3, PHACTR3, PIGR, RPP25, S100A5, S100B, SCN4A, SCN4B, SH3BP4, SLC25A19, SMIM1, SOX12, SOX13, SRC, SWAP70, TBXA2R, TLX2, TRIM47, TXNRD2, XKRX, ZFHX2

Column: 12864_2023_9703_MOESM9_ESM.xlsx-Down-regulated_genes_x0009__x0009__x0009__x0009__x0009__x0009__x0009__x0009__x0009__x0009__x0009-Unnamed_12
Genes (127): ABCA8, AGR3, AKAP12, AMPH, ANKLE1, ANKUB1, APOB, ARHGAP29, ARL15, ARMC12, ATP11B, ATP8A1, C4BPB, CA2, CACNA2D1, CALD1, CCDC62, CCDC83, CD55, CD96, CDC42BPA, CENPU, CFAP36, CFAP43, CLSTN3, CPT1B, CSDC2, CSPG4, CXCL14, DBF4, DDIAS, DGKH, DLEC1, DNAH1, DOCK9, DSCAML1, EHD2, EMP1, ENPP6, EPB42, ESAM, FBLN1, GAL, GGT1, GGT5, GNAZ, GNG11, GRB10, GRIP1, GRIP2, GUCY1A1, HECW2, HOOK1, HSPA12A, ICA1L, IL1RAP, INHBB, ITGB5, ITGB8, KIRREL3, KITLG, KLRD1, KLRF1, KNSTRN, LGALS4, LIPG, LTF, MAMDC4, MMRN1, MYLK, NAV2, NEDD4, NEXN, NIPAL4, NR6A1, NRP1, NT5C3A, OTOG, PAPSS2, PAQR5, PARM1, PARP2, PCDH1, PDE8B, PDK4, PGLYRP1, PITRM1, PLCB4, PLK4, PLVAP, PNMA5, PROS1, PRR11, PTPN4, PTPRF, RAB38, RHOV, RRAD, SACK1C, SAMD3, SCN3B, SELENBP1, SEMA6A, SERPINE1, SERPINI2, SLC18A2, SLC6A3, SLCO4C1, SMPDL3A, SMPDL3B, SPATS2L, SPMAP2, STOM, SYN1, TDRP, THBS4, THSD7A, TIGIT, TIMD4, TIMP1, TIMP3, TMEM117, TNFAIP6, TRAIP, WSCD1, XG, ZNF683

Column: 12864_2023_9703_MOESM19_ESM.xls-Primers-Primer_Information
Caption: using qRT-PCR in another regional population of Bactrian camels in Habahe County (Supplementary Table **14**)  Additional file 19: Supplementary Table 14. Quantitative Real-time PCR data
Genes (15): ABCA1, ARL4A, BAG2, HSPA12A, IGF2, KHDRBS3, LTF, NCKAP5, NLRP9, NR4A1, PARM1, PGLYRP1, SLC8A1, SPP1, SRC

Column: 12864_2023_9703_MOESM12_ESM.xlsx-Sheet1-Supplementary_table_7_1185_genes_related_to_milk_production_traits_in_Alashan_Bactrian_Camel
Caption: also compared with candidate genes associated with Alashan Bactrian camel milk traits [23], and 1**7**  Additional file 12: Supplementary Table 7. 1185 genes related to milk production traits in Alashan Bactrian Camel
Genes (711): ABCA9, ABCB9, ABCC8, ACAD8, ACAN, ACBD7, ACCSL, ACE2, ACOT6, ACP4, ACTL10, ADA, ADAM2, ADAMDEC1, ADAMTS1, ADAMTS4, ADAMTS8, ADAT3, ADCK5, ADCY2, ADGRB2, ADGRF5, AGBL2, AGER, AGR2, AJUBA, ALAD, ALG13, ALKAL2, ALOX15B, ALX3, AMBP, AMH, AMT, ANKRD2, ANKRD31, ANKRD35, ANKS4B, ANO5, ANPEP, AOC2, AP3B2, APBA2, APOA4, AQP3, ARGFX, ARHGAP29, ARHGEF16, ARHGEF19, ARHGEF25, ARHGEF28, ARHGEF39, ARK2C, ARR3, ARSD, ARSI, ASB11, ASB14, ASB16, ASCL3, ASIP, ASMT, ASPNAT, ASTN2, ATP2A1, ATP2B2, ATP2C2, ATP4A, ATP6V0D2, AURKB, B3GNT8, B4GALNT1, BANF2, BCAN, BFSP1, BGLAP, BIRC5, BMP8B, BTN1A1, C1QL4, C1QTNF7, C8B, CABP4, CACNA1B, CACNA2D1, CACNA2D3, CACNG7, CALCR, CALHM1, CALHM3, CALR3, CAND2, CAPN6, CARMIL3, CASP14, CATSPERD, CATSPERQ, CCDC106, CCDC150, CCDC157, CCDC183, CCDC27, CCDC39, CCDC81, CCDC83, CCER2, CCL27, CCL28, CCL5, CCN4, CCNA1, CCNB1IP1, CCNB2, CCNI2, CCNP, CCR10, CD300LG, CD34, CDC20, CDC45, CDCA3, CDCP2, CDH18, CDH20, CDH3, CDH5, CDHR1, CDHR4, CDKN2B, CDRT4, CEACAM16, CEACAM20, CELA1, CELF3, CENPM, CENPW, CEP72, CERCAM, CFAP44, CFAP61, CFH, CHD1L, CIART, CIB2, CILP, CINP, CLCF1, CLDND2, CLEC19A, CLTA, CNDP1, COL10A1, COL11A2, COL27A1, COL4A1, COL4A2, COL6A2, COL7A1, COL9A3, CORIN, COXFA4L2, CPE, CPT1B, CPT1C, CRB2, CRHR2, CRIP3, CRTAC1, CSF2, CSF3, CSN2, CST8, CSTA, CTBS, CTRC, CTSH, CTSK, CUBN, CUX2, CXCL8, CYSRT1, DACH2, DBH, DDAH1, DENND2A, DENND6B, DFFB, DGAT2L6, DHH, DKK3, DLL1, DNAH8, DNAI1, DNPH1, DNTT, DPT, DQX1, DRC5, DRC7, DSCAML1, DSG2, DSP, DUSP26, DYNC1I1, EDN3, EFHD1, EFNA4, EFNB3, EGFL7, EHD2, ELFN2, ELMO3, EME2, EMILIN3, EMP2, ENAM, ENKD1, ENTPD3, EPHA1, EPHA2, EPHA4, EPHA7, EPHB2, EPS8L3, EPX, ERAS, ERLN, ERMARD, ERP27, ESPNL, EXD1, EXPH5, EYA1, EYA2, F2, F2RL2, F2RL3, FABP3, FABP5, FABP6, FABP7, FAM162B, FAM180A, FAM181B, FAM228A, FAM78B, FAT2, FBP1, FBXL7, FBXO36, FBXO47, FBXW12, FERMT2, FFAR3, FGB, FGF10, FGF16, FIGNL2, FLT4, FMN2, FOXA1, FOXA3, FOXM1, FOXS1, FRK, FSCN2, FSD1L, FSIP2, FUOM, FXYD4, GABRR1, GALNT17, GAPDHS, GAREM1, GAS2, GAS2L2, GATA4, GCSAM, GEMIN7, GGT1, GGT5, GJA1, GJC1, GLB1L, GLDC, GLT8D2, GLYATL3, GNB3, GNG8, GNMT, GPAT2, GPLD1, GPR152, GPR176, GPR3, GPR52, GPR6, GPRIN2, GPX2, GREB1L, GRID2, GRID2IP, GRIK5, GRIN2A, GRIN2C, GRIN3A, GRIP1, GRM4, GTF2A1L, H2AP, HABP2, HAS3, HCRT, HELZ2, HEPH, HEPN1, HGFAC, HHATL, HHIPL1, HHLA2, HIGD1C, HIPK4, HJURP, HKDC1, HMGCS2, HNF4A, HOXB13, HPCA, HR, HSD17B13, HSF4, HSPB3, HYAL4, IGDCC3, IGF2BP1, IGFBP2, IHH, IL18BP, IL20RB, IL23R, IL26, IL33, INHBA, INSL3, INSL5, INSM1, IP6K3, IQUB, IRX5, ITIH4, JPH3, KANK3, KCNA4, KCNAB3, KCNG1, KCNIP2, KCNJ10, KCNJ11, KCNJ13, KCNK15, KIAA0408, KIAA1755, KIAA2012, KIF18B, KIF22, KIF2C, KIFC1, KLB, KLF1, KLHL17, KLKB1, KLRD1, KRT39, KRT40, KRT5, LAD1, LAMB1, LBP, LENG9, LGALS2, LGR6, LHFPL6, LHX5, LHX6, LHX9, LIX1, LMNTD2, LOXHD1, LOXL1, LOXL3, LRP2BP, LRRC3C, LRRC4B, LRRIQ3, LY6G5C, LYPD3, MAB21L3, MAGI1, MAP3K15, MAP6, MAPK4, MAPT, MASP2, MATCAP2, MC5R, MESP1, MFAP3L, MFAP4, MGAT5B, MIA2, MICA, MLXIPL, MMP19, MMP21, MND1, MOGAT1, MORN1, MRC1, MRO, MROH6, MS4A14, MS4A3, MSC, MSS51, MSX2, MTCP1, MTMR7, MUC4, MXRA7, MYL6B, MYO10, MYO1B, MYO1H, MYO7B, MYOM3, MYT1, NANOG, NANS, NCAM2, NCAPH, NDST3, NEURL1B, NGB, NLGN3, NNAT, NOXRED1, NPHP1, NPPC, NPR1, NRG3, NT5E, NUP210L, NUTM1, NXF3, OAS1, OCA2, OSBPL10, OSMR, OSR2, OTOL1, OTOP1, P2RX2, P2RX6, PALMD, PAMR1, PANX2, PAX2, PCDH7, PCDH8, PCDHB10, PCP2, PCP4L1, PDE1B, PDE1C, PDE6B, PDGFRL, PDLIM1, PDPN, PEBP4, PER3, PEX5L, PGBD1, PGC, PGM5, PHF7, PHGR1, PI3, PIRT, PITX3, PKD1L2, PKHD1, PLA2G4B, PLAG1, PLCH2, PLD5, PLEKHG5, PLEKHN1, PLG, PLIN1, PLS3, PLSCR4, PNLDC1, PNMA6A, PODN, POFUT3, POMC, PPM1E, PPP1R14D, PPP1R3C, PRG3, PROM2, PRPH2, PRR33, PRRG1, PRRX2, PRSS16, PRSS35, PTBP2, PTGDS, PTGS2, PTH1R, PTK7, PTPRD, PVALB, PYGO1, QPRT, QRFPR, RAB27B, RAC3, RAG2, RARB, RBP5, RCVRN, REC8, RECK, REN, RFESD, RFX6, RGS4, RGS7, RHOU, RIPPLY3, RLBP1, RNF175, ROPN1L, RORB, RPE65, RPL3L, RPRML, RSPH10B, RSPO4, RTL3, RTL9, RTN4RL1, RTP5, RYR3, S100A6, S100B, SAMD11, SAP25, SBK3, SBSN, SCD5, SDC1, SDF2L1, SDR9C7, SEC61A2, SELE, SEMA3G, SGCG, SGSM1, SH3BGR, SHISA7, SKA3, SLC10A1, SLC12A5, SLC17A8, SLC23A1, SLC25A34, SLC25A41, SLC30A3, SLC35G2, SLC39A12, SLC39A4, SLC51B, SLC5A5, SLFNL1, SMIM43, SMTNL1, SMYD1, SORBS2, SOX15, SPAG8, SPATA1, SPATA33, SPATC1L, SPEF2, SPINK4, SPINK5, SPMAP2L, SPOCD1, SPOCK3, SPON1, SPRY2, SPTA1, SPTBN4, SPTSSB, SPX, SRL, ST6GALNAC5, STAB2, STAG3, STAR, STARD6, STC2, STK32C, STRC, STS, SUGCT, SULF2, SULT1C2, SUN3, SUSD5, SV2C, SYCE2, SYCP1, SYN2, SYNE4, SYNPO2, SYT13, SYT2, SYT3, SYT6, TAC3, TACC2, TAF7L, TAFA3, TBX4, TCAP, TCEAL9, TCF15, TDO2, TEAD4, TENM1, TENM2, TGM5, THEM5, TIMP4, TK1, TLL2, TLX2, TM4SF5, TM6SF2, TMEM108, TMEM119, TMEM225, TMEM247, TMEM255A, TMEM31, TMEM45B, TMEM80, TMEM86A, TMPRSS7, TNFSF18, TOGARAM2, TOPAZ1, TP53I13, TPBG, TRIM15, TRIM50, TRIML2, TRIP6, TROAP, TRPC4, TRPM1, TRPM3, TSHZ3, TTC36, TTLL10, TXNDC2, TXNDC5, TXNDC8, TYMS, UACA, UBE2C, UCN, UNC45B, UNC5A, UNC5CL, UNC79, UNC80, UPK1A, UTS2, VIL1, VIT, VSIG8, VSX2, VWA7, WDR72, WNT5A, WNT8A, WNT9B, WSCD1, XKR5, XPNPEP2, ZBTB7C, ZMYND15, ZNF396, ZNF521, ZNF554, ZNF80

Column: 12864_2023_9703_MOESM10_ESM.xlsx-Sheet1-Unnamed_1
Caption: in the high-yield group; the other five DEGs exhibited the opposite trend (Supplementary Table **5**)  Additional file 10: Supplementary Table 5. Specific expression gene information
Genes (9): ADAMDEC1, GPR45, ITGB8, LBP, MTNR1A, NR6A1, RRAD, TLX2, WSCD1

Column: 12864_2023_9703_MOESM18_ESM.xlsx-GO-Unnamed_8
Caption: were enriched in 61 GO categories and 64 signaling pathways (Supplementary Tables 12 and **13**)  Additional file 18: Supplementary Table 13. Functional enrichment analysis of 46 candidate genes (RSQ vs CRQ)
Genes (10): CDC42BPA, CDHR1, CPT1B, GGT5, LBP, NR6A1, PGLYRP1, PITRM1, RRAD, WSCD1
